Gene lists read by software from the paper's tables and supplementary files (Rummagene). Names were converted to human gene symbols, whatever the organism studied; row order is not kept.

Genes (22): AGER, APOM, BTNL2, C6orf47, CLEC16A, COL11A2, HLA-A, HLA-DOA, HLA-DOB, HLA-E, HLA-F, HSPA1B, MICA, NEU1, NOTCH4, PGBD1, TNFSF14, TNXB, TRIM26, TRIM40, TTC34, ZPLD1
Column: 41586_2023_6618_MOESM4_ESM.xlsx-ST11-Unnamed_5
Caption: The HLA region is strongly associated with autoimmune diseases**1**  Supplementary Tables

Genes (39): AFF3, ANKRD55, APOM, ARID5B, ATP6V1G2, BLK, BTNL2, CEP57, COL11A2, CYP21A2, DHX16, HLA-C, HLA-DOA, HLA-DOB, HLA-DPA1, HLA-DPB1, HLA-DRA, HLA-E, HLA-F, HLA-G, MAGI3, MICA, MICB, MUC22, NEUROD2, NOTCH4, OR14J1, OR2B6, PADI4, PHF19, PRXL2B, PSORS1C2, RGL2, RUNX1, SLC35B2, TRIM31, TYK2, UBD, ZNF311
Column: 41586_2023_6618_MOESM4_ESM.xlsx-ST12-Unnamed_5
Caption: The HLA region is strongly associated with autoimmune diseases**1**  Supplementary Tables

Paper: PMC10781639
